Gene lists read by software from the paper's tables and supplementary files (Rummagene). Names were converted to human gene symbols, whatever the organism studied; row order is not kept.

Genes (655): ACACA, ACAD10, ACADVL, ACOT2, ACSF2, ACSL5, ACTN1, ACVR1B, ACVR1C, ACVR2A, ADAR, ADD1, ADORA2A, AFDN, AHR, AKT1, AKT2, ALDH1L1, ALDH1L2, ALDH3A2, ALDH8A1, ALDOA, ALDOC, ANGPT2, APC, ARAF, AREG, ATG14, ATG7, ATP5MF, ATP5MG, ATP5PD, ATP6V1F, AURKA, B3GAT1, BATF, BATF3, BCL2, BCL2L1, BCL6, BID, BLK, BTBD6, BUB1, C3, CALM1, CARD10, CASP3, CASP8, CBR4, CCL1, CCL11, CCL13, CCL14, CCL15, CCL16, CCL17, CCL18, CCL19, CCL2, CCL20, CCL21, CCL22, CCL23, CCL24, CCL25, CCL26, CCL27, CCL28, CCL5, CCL7, CCL8, CCNC, CCR2, CCR4, CCR5, CCR6, CCR7, CCR8, CD14, CD160, CD163, CD19, CD1A, CD1D, CD200, CD209, CD22, CD244, CD247, CD27, CD274, CD276, CD28, CD300C, CD300E, CD300LF, CD33, CD38, CD3D, CD3E, CD3G, CD4, CD40, CD40LG, CD6, CD68, CD69, CD7, CD80, CD84, CD86, CD8A, CD8B, CD9, CD96, CD99, CDC26, CDC42, CDKN1A, CEACAM1, CEACAM3, CHMP3, CHMP4A, CIITA, CISH, CKAP5, CLCF1, CLDN1, CLDN23, CLDN3, CLDN4, CLDN7, CMIP, CMKLR1, COLEC12, COX16, COX19, COX4I1, COX5B, COX6B1, COX6C, COX7A2, COX7B, COX7C, COXFA4, CPA3, CPT1A, CPT1B, CREB1, CRLF2, CS, CSF2, CSF2RA, CSF3, CSF3R, CTLA4, CTNNA1, CTNNB1, CTNND1, CTSD, CTSW, CX3CL1, CX3CR1, CXCL1, CXCL10, CXCL11, CXCL12, CXCL13, CXCL14, CXCL16, CXCL2, CXCL3, CXCL5, CXCL6, CXCL8, CXCL9, CXCR3, CXCR4, CXCR5, CXCR6, CYBB, DAP3, DDIT4, DECR1, DGLUCY, DHFR2, DHRS4, DIABLO, DLL1, DOCK2, DUSP1, DVL2, EBI3, EGF, EGR1, ENTPD1, ENTPD2, EOMES, ERAP2, FAS, FASLG, FASN, FCAR, FCRL2, FH, FKBP1A, FLCN, FNIP1, FOS, FOSB, FOXO1, FOXP3, FPR1, FYN, GADD45B, GART, GATA3, GFER, GFM1, GLS, GLS2, GNAI2, GNG10, GNLY, GOT1, GPI, GRK2, GRK4, GRPEL1, GZMA, GZMB, GZMH, GZMK, GZMM, HACD4, HADHB, HAVCR2, HDAC7, HDAC8, HDC, HIF1A, HK2, HK3, HLA-DQA1, HLA-DRA, HLA-DRB1, HLA-E, HMGCR, HSD11B1, HSPA9, HSPE1, ICAM1, ICOS, ICOSLG, ID2, IDH3A, IDO1, IDO2, IFI30, IFI35, IFI6, IFIT1, IFIT2, IFIT3, IFITM3, IFNA1, IFNAR1, IFNB1, IFNG, IFNGR1, IFNGR2, IGF1R, IKBKE, IKZF2, IKZF4, IL10, IL10RA, IL11, IL12A, IL12B, IL12RB1, IL12RB2, IL13, IL15, IL16, IL17A, IL17C, IL17F, IL18, IL18BP, IL19, IL1A, IL1B, IL1R1, IL1RN, IL2, IL20, IL21, IL21R, IL22, IL23A, IL23R, IL24, IL25, IL26, IL27, IL2RA, IL2RB, IL2RG, IL3, IL31, IL32, IL33, IL36A, IL36B, IL36G, IL36RN, IL37, IL38, IL3RA, IL4, IL4R, IL5, IL6, IL6R, IL6ST, IL7, IL7R, IL9, IRF1, IRF3, IRF4, IRF5, IRF6, IRF7, IRF8, IRF9, ISG15, ITGAM, ITGB2, JAG1, JAK1, JAK2, JUN, JUNB, KLRB1, KLRD1, KLRF1, KLRG1, KLRK1, KYAT1, LAG3, LAIR1, LAMP1, LAMP2, LAMTOR1, LAT, LCK, LDHA, LDHC, LEF1, LEFTY1, LIF, LILRA1, LILRA5, LILRB2, LILRB3, LILRB4, LNX1, LPAR6, LTA, LTB, MAF, MAGED1, MAML2, MAML3, MAP2K2, MAP2K7, MAP3K14, MAP3K7, MAPK12, MAPK3, MAX, MCAT, MDFIC, MDH2, MFN2, MICOS10, MID1IP1, MIF, MKI67, MMP2, MMP9, MPC2, MR1, MS4A1, MS4A2, MS4A4A, MT2A, MTCP1, MTHFD1, MTHFD1L, MTHFD2, MTHFR, MTHFS, MTOR, MX1, MYC, MYL9, NAA20, NBL1, NCAM1, NCAPD2, NCAPG2, NCAPH, NCOR2, NCR1, NCR2, NCR3, NDUFA1, NDUFA2, NDUFA6, NDUFAB1, NDUFB9, NEDD8, NEK2, NFAT5, NFATC1, NFATC2IP, NFIL3, NFKB2, NFKBIA, NKG7, NME1, NME2, NMT1, NOD2, NOTCH1, NOTCH2, NPRL3, NR3C1, NRF1, NRL, NSD2, NT5E, OAS1, OAS2, OAS3, OASL, OAT, OMA1, OPA1, OXSM, PARP1, PCCA, PCK2, PDCD1, PDCD1LG2, PDGFRA, PDHA1, PDK1, PDK3, PDPN, PECAM1, PFKFB4, PFKL, PFKP, PGAM1, PGK1, PHGDH, PIDD1, PIK3C3, PIK3R1, PIK3R2, PIK3R3, PKM, PLA2G4B, PLCB2, PLCB3, PLCG1, PML, PNOC, PPARA, PPARD, PPARGC1A, PPAT, PPIA, PPP2R5D, PPP3CA, PPT2, PRDM1, PRF1, PRICKLE3, PRKAB2, PRKCB, PRKCD, PROCR, PSAT1, PSMA2, PSMA3, PSMA6, PSMB10, PSPH, PTCD1, PTGDR2, PTGER2, PTGER4, PTGS1, PTGS2, PTK2B, PTPN6, PTPRC, PYCR1, PYCR2, PYCR3, RAC2, RAE1, RAG2, RAI1, RARB, RARG, RBX1, RDH10, RDH14, RDH5, RELA, RIMKLA, RNASEL, RORA, RORC, RPL23, RPL3, RPTOR, RUNX3, S100A12, SCD, SDHB, SEC22B, SELL, SELPLG, SERINC1, SERINC3, SERINC4, SERPINB9, SGK3, SGO2, SH2D1A, SH3BP2, SHMT1, SHMT2, SIGLEC5, SIK1, SKP1, SLAMF6, SLAMF7, SLC25A20, SLC25A6, SLC27A3, SLC2A1, SLC2A11, SLC2A2, SLC3A2, SLC7A5, SMAD2, SMAD3, SMAD5, SMARCA4, SMC2, SMURF1, SOCS2, SOCS4, SOCS5, SOS2, SP100, SPIB, SRC, SRR, STAM, STAT1, STAT2, STAT3, STAT4, STAT5A, STAT5B, STAT6, STK11, TAOK2, TBX21, TCF7, TCL1A, TERT, TET2, TFAM, TFB2M, TFDP1, TFRC, TGFB1, TGFBR1, TGFBR2, TGIF2, TICAM1, TIGIT, TIMM17A, TIMM23, TIMP1, TKT, TLR2, TLR4, TLR9, TNF, TNFRSF10B, TNFRSF11A, TNFRSF17, TNFRSF18, TNFRSF4, TNFRSF9, TNFSF13B, TNFSF9, TOLLIP, TOMM6, TOX, TP53, TPR, TRAF3, TRAF5, TRAF6, TRAT1, TREM1, TRIM10, TRIM22, TRIM25, TRIM26, TRIM31, TRIM33, TRIM34, TSC2, TYK2, TYROBP, UBA5, UBE2F, UBE2I, UBE2V1, UQCR10, UQCRQ, USP15, USP18, VAV1, VAV3, VSIR, WAS, WDR45, XAF1, ZAP70, ZBTB16
Column: 41467_2024_47799_MOESM4_ESM.xlsx-Fig_4-Unnamed_1; 41467_2024_47799_MOESM4_ESM.xlsx-Fig_4-Unnamed_5

Genes (36): ACADVL, ADAR, CCL20, CD200, CD276, CD68, CD86, CDKN1A, CLCF1, CSF2, FNIP1, FOSB, GFER, IFI35, IFIT1, IFNG, IL2, IL7R, IRF7, IRF9, ISG15, MAF, NAA20, NOTCH2, PHGDH, PML, PSPH, SOCS2, SP100, STAT1, STAT2, STK11, TNF, TNFSF9, TRAF3, TRIM26
Column: 41467_2024_47799_MOESM4_ESM.xlsx-Fig_4-Unnamed_10

Genes (22): CD247, CD8B, CSF2, FOXP3, GNAI2, HSD11B1, ICOS, IL11, IL2, IL23A, LAMP2, LEF1, MAF, MTCP1, PPARD, PTPRC, RORC, TAOK2, TCF7, TIMP1, TNFSF9, TRIM26
Column: 41467_2024_47799_MOESM4_ESM.xlsx-Sup_6-Unnamed_1

Genes (30): ADAR, ALDH1L2, BCL6, CD160, CD84, CD86, CD8B, CTLA4, FAS, FOSB, FOXO1, HSD11B1, HSPE1, ICOS, IL24, IL2RA, IRF4, IRF9, MAF, NAA20, PCK2, PDCD1, PHGDH, PTGS2, RAI1, RORC, SERPINB9, SOS2, TCF7, TNFRSF4
Column: 41467_2024_47799_MOESM4_ESM.xlsx-Sup_6-Unnamed_9

Paper: PMC11053011
